Gene lists read by software from the paper's tables and supplementary files (Rummagene). Names were converted to human gene symbols, whatever the organism studied; row order is not kept.

Genes (6): CCL2, GAPDH, PTGS2, CXCL9, IL6, CXCL10
Column: 12906_2020_2918_MOESM1_ESM.doc-0-Gene
Caption: A549 cells seeded in 6-well plates were infected with influenza virus A/PR/8/34 (H**1**)  Additional file 1: Table S1. Primers and Probe Sequences for qRT-PCR

Paper: PMC7200050
